Gene lists read by software from the paper's tables and supplementary files (Rummagene). Names were converted to human gene symbols, whatever the organism studied; row order is not kept.

Genes (7): CYP1A1 CYP1A2 CYP2C19 CYP2C8 CYP2D6 CYP2E1 OSBP2
Column: main.nxml-Table_1-Enzymes; mmc1.docx-0-Enzyme_source

Paper: PMC12702440
